Paper: PMC2940836
Source: Rummagene, which extracts columns of genes from supplementary tables. Genes are given as human symbols even where the study used another organism, and not in the table's order.

Column: v1.xml-TABLE_1-Genes
Genes (12): FHIT, TP73, MGMT, APC, ESR1, MLH1, DAPK1, GSTP1, RASSF1, RARB, TIMP3, CDH1
